Paper: PMC11161071
Source: Rummagene, which extracts columns of genes from supplementary tables. Genes are given as human symbols even where the study used another organism, and not in the table's order.

Column: pgen.1011293.s001.xlsx-Sheet1-Genes_from_TCGA_Data_Node
Genes (63): APOBEC3A, BST2, CMPK2, DDX60, DDX60L, DHX58, DTX3L, EIF2AK2, HELZ2, HERC5, HERC6, IFI27, IFI35, IFI44, IFI44L, IFI6, IFIH1, IFIT1, IFIT2, IFIT3, IFIT5, IFITM1, IFITM3, IFNB1, IFNL1, IFNL2, IFNL3, IRF7, IRF9, ISG15, KLHDC7B, LAP3, LGALS3BP, MX1, MX2, NMI, OAS1, OAS2, OAS3, OASL, OTOF, PARP12, PARP14, PARP9, PLSCR1, RIGI, RNF213, RSAD2, RTP4, RUFY4, SAMD9, SECTM1, SP100, SP110, STAT1, STAT2, TAAR9, TDRD7, TRANK1, UBE2L6, USP18, XAF1, ZNFX1

Column: pgen.1011293.s002.xlsx-Site_1-Unnamed_5
Genes (98): AR, ATF2, ATF7, BACH2, BATF, BATF3, BCL3, BCLAF1, BRCA1, BRD4, BRD7, CCND2, CDK8, CDK9, CEBPA, CEBPB, CEBPG, CHD2, CREB1, CREBBP, CREM, CTCF, DPF2, E2F1, E2F8, EED, EP300, ESR1, ETS1, ETV6, FANCD2, FOS, FOXA1, FOXA2, FOXM1, GTF2F1, HDAC1, IKZF1, INTS11, IRF1, IRF4, JUN, JUNB, JUND, KLF4, KLF5, KMT2A, KMT2B, MAF, MAX, MBD4, MYB, MYC, NBN, NFE2, NFIC, NFKB1, NFKB2, NKX2-1, NR3C1, PBX4, PGR, PKNOX1, POU2F2, PRMT1, RAD21, REL, RELA, RELB, RFX5, RUNX1, RUNX3, RXRA, SMAD3, SMAD4, SMARCA4, SMARCC1, SMC1A, SMC3, SP1, SPI1, SREBF2, STAT1, STAT2, STAT3, STAT5A, STAT5B, TAF1, TARDBP, TBP, TBX21, TCF12, TCF3, TP53, TP63, VDR, YY1, ZIC2

Column: pgen.1011293.s002.xlsx-Site_2-Unnamed_5
Genes (44): AR, BACH2, BRD4, CDK9, CREBBP, CTCF, EBF1, ELF1, ELF3, EMSY, EP300, ESR1, FOXO1, IKZF1, IRF1, JUN, KLF4, KLF5, KMT2A, MAF, MAFF, MAFG, MAFK, MYC, NFE2, NFE2L2, NKX2-1, RAD21, RELA, RUNX1, RUNX2, RXRA, SETDB1, SMC1A, SMC3, SNAI2, SPI1, SREBF2, STAT1, TCF3, TFAP2C, TP53, USF1, ZNF316

Column: pgen.1011293.s003.xlsx-Sheet1-Unnamed_1; pgen.1011293.s003.xlsx-Sheet1-Unnamed_2
Genes (43): APOBEC3A, BST2, DTX3L, EIF2AK2, HERC5, HERC6, IFI27, IFI35, IFI44, IFI44L, IFIH1, IFIT1, IFIT2, IFIT3, IFIT5, IFITM1, IFNB1, IFNL1, IFNL2, IFNL3, IRF7, LAP3, LGALS3BP, MX1, MX2, NMI, OAS1, OAS2, OAS3, OASL, OTOF, PARP14, PLSCR1, RIGI, RSAD2, SECTM1, SP100, SP110, STAT1, STAT2, TDRD7, UBE2L6, USP18
